Paper: PMC12999494
Gene lists read by software from the paper's tables and supplementary files (Rummagene). Names were converted to human gene symbols, whatever the organism studied; row order is not kept.

Column: 41586_2025_10036_MOESM4_ESM.xlsx-Figure_4-Unnamed_1
Genes (2046): MCEE GNMT GPC4 GNG2 YJU2 NDUFA12 KIF3C TFF2 PPP6R2 BHLHA15 CTSZ DOCK2 TFDP2 RDX SLC1A2 LY6K MIF ELOB TMEM87B PAM16 PARP9 PROZ EIF1AX MRPL48 CA5A SLC25A23 MICALL2 COPS2 TRPT1 EGF SEC24D MGST3 ASAH2B GLRX2 SLC46A1 PAH NAA25 MROH7 C1QL3 MPPED2 MORF4L2 RPL35 ARHGEF39 UGT1A9 ATP5PO PDSS1 TFPI2 FAM20A F2R LRRN1 NUF2 COL5A3 SLC26A4 MYSM1 ITPRID2 TRNP1 CCL19 SS18L1 TSC22D1 DLAT MAP3K14 ITIH2 PEX11G ZFYVE9 OAT ABHD4 SMYD1 RASGRP2 CCNA2 ACOT1 APCDD1 KIF12 C1orf50 BDH2 UGT1A1 PPAN-P2RY11 CCDC85B ARPP19 ADRB3 MGAT2 TEK SSTR5 TSACC EPHB6 AK1 PDIA5 COQ8B SASS6 TMEM131 RASGEF1B DMGDH MIMS2 PDILT AGMO TRIM69 SUGP2 ST6GALNAC3 SH3TC1 ARCN1 ZNF274 DNAJB9 MXD3 HDIP1 ACTR6 TLE3 PCMTD2 SP3 STIM1 LY6S TMEM200A SERINC1 PPP1R15A ACSL1 OGFOD3 HPCA ZNF473 DDC GSTCD HNRNPR STX11 COTL1 BLMH GET1-SH3BGR PRXL2C MASP1 EHBP1L1 F2 NRXN2 ARL9 FXR1 CRYBG2 TMEM141 MELTF PROB1 ICAM5 PRDX4 RGS10 KLHDC7A RGS19 DEGS1 RETSAT MT-ND4 SLC39A8 LRRC14B CBX8 RNF149 CCN5 ANKRD9 SEZ6L2 FER1L6 ACSM3 AATF DNAJC13 SNCG C1orf210 ZDHHC17 HSPA1A RBM4 PFDN2 FCGRT BRINP3 UFL1 NBAS ADGRG3 TPM2 TEKT5 ANPEP SNX5 RBM7 NABP1 LEP FJX1 CREBL2 MAPRE2 SELENOS GINS3 SPINK1 ROMO1 RGN DHCR24 TMEM253 HPGDS ERVW-1 OSBP2 TMEM86A ALDH3B1 ARRDC4 SPRY1 ACKR1 MDH1B MAP4K1 NR5A2 CTNNB1 AKR1B10 NRBF2 FAM222A RRP9 CFAP251 SERPINA12 CLDN2 LARP4B SLC20A1 NDUFV2 CDH18 LY96 CALU SCNM1 CTDSPL DCN ADH4 ARL4A SIGIRR TTLL13 UBE2G2 CTXN1 LARS2 SLC22A7 AVPR1A TM9SF2 ARFGAP3 GPX8 UQCC2 PEX5L RALGPS1 WDR75 TXN2 RGS14 LAMA4 KLHDC8B NPB MT-ND5 SERINC5 VIPR1 EMID1 TNFRSF11A PCSK6 LCE6A BIK ACP7 C2CD4C GSTA4 SLC6A9 KIF3A IGFBP4 AKAP9 CYP21A2 GADL1 HAO1 BMP3 CPSF6 GSTA2 COX7C PDK3 FBLIM1 ABCC5 MPEG1 SCN4B NUDT13 APOH SERPINA5 ZNRF3 ABCG5 PGRMC1 MAOA OSBPL3 CIITA PGAP6 EEIG2 REC8 SEC23B C4orf33 PAQR9 KCNE3 CTSL PPP2R5C PPM1K FMO4 FKBP4 FLT4 LRP2 FOXA1 PZP RAB3IL1 CFB GPC2 SCP2 HSPH1 SSMEM1 ETFDH TLCD2 KCNJ9 TAFA3 UBE2C STOML1 CCDC34 ALDH6A1 NFIL3 TNFRSF10B KDM1B TMEM106A ALDH1A1 DENND2D GXYLT2 ESM1 DPP7 TIMP3 VGLL4 SHCBP1L PTGR1 ASPG MAML2 FES TMPRSS4 POC1B LPIN3 DUSP4 TUFM NOP56 B3GNT2 KIF22 FAM177A1 PIK3C3 ENDOU ZNF407 GABRD PPARA SLC22A12 SLC60A1 AVEN ZNF423 UCKL1 ZBTB8A GABPA MALL LMNTD2 OR5M8 RNF152 POLR2M SPINT2 RDH16 BAG2 PIGL MMP23B NCOR2 ARHGEF16 ROBO2 NLRC5 REPS2 HKDC1 FHDC1 KISS1 SPCS1 HACD4 TAGLN2 MT-CO2 NGF RETNLB IQSEC2 IGSF1 MROH1 ELOVL2 SIL1 NEURL4 INHBA NXT2 SPATA24 IARS1 SLC25A17 VWA7 LRRC32 ZSWIM6 MT-ND6 FAM181A RSAD2 NEURL1 GALNT3 DZIP1L MOCOS PLEKHA4 CALR ZFPM1 SRXN1 RND1 ADSS2 ITIH1 MUS81 WNT5B RELB DCPS CTPS1 DHRS9 SFTPD MPST MSANTD3 PAPOLG HLA-DRB5 COPRS FRAS1 GTF2H5 DNAH1 TACC3 DPPA5 GNAI1 VIL1 HLA-DMA ABI3BP MARCHF9 SMIM29 SNTB1 BMAL2 DHDDS PDF TNFRSF9 AMN1 RHBDF2 USP25 TUSC3 GEM FYB1 CASP4 PRP4K TSN PGD COX7A1 SULT2A1 PON1 UBE2L6 PAXIP1 KAT2B EOGT NFATC2 GPX2 ARID2 NPR3 CDC50B CTSG OGG1 CNTLN C6orf89 KNTC1 H2BC21 PFKL CDKL5 PRKAR2B BBS12 IL4R SLC52A1 NDUFA5 WDHD1 TMED2 SPMIP3 CHAF1A ZNF195 NFS1 AHSG ZNF496 C17orf58 C1QBP TFEC MFNG GNGT2 COPS4 ZMYM1 AFP HLA-DQB2 KIAA1210 EIF2AK3 FIRRM TET2 MAP3K6 CYP46A1 KANK1 BIRC5 DPP6 B4GALT4 ZNF426 FUBP1 HACL2 IL15 SERPING1 POC1A SLC48A1 TMEM123 NDUFS3 AKR1B1 AGFG2 NDST1 PDE4B PLCE1 RFC3 CIB2 INO80B ZGRF1 HEMK1 DHRS13 FADS1 FANCL UGT3A2 LANCL2 RAB34 DHRS4 MAK GPX4 PLCB2 SDHAF3 KRCC1 LIPE TNFRSF14 TBC1D30 KCNMB1 TIPE1 CACNA2D4 SHISA3 ITGAV SLC25A2 TCHH CANX CAV1 LMOD1 COPS6 RSPH3 ARMC12 SLC6A8 VAT1 CYP26A1 SKIC3 ZNF664 SRPK3 LRRC3 KIAA1217 NFASC CD164 SLC16A12 FNDC3B MYCN ARL6IP5 DACT1 USH1C ARHGDIG CTNNBL1 DMPK RXRA CA3 CD84 ZNF233 PEG10 PDCL PSMD4 BIN1 SLC22A4 UBE2E3 PGLYRP2 CLIP4 ZNF239 LRTM1 ALS2CL TBC1D8 TMEM171 GCLC LYPLA1 RAB31 CPEB4 PHLDA1 OPTC FAM13A GBP6 MDK ACAD10 GUCA2B MRM3 PLEKHS1 AP3M1 BRWD1 MYO1B DCBLD2 PAK6 CASD1 CEP192 LRRC40 TUBA1C CASP6 NHERF1 HECA DIP2A UTP25 THADA TMBIM1 PSMD13 SPATS2 DUSP18 HLX HNRNPA1 UBE2R2 RPS12 ZNF526 DPY19L3 ZNF532 TNC ZNF627 GSTA5 MRLN ACOT4 CHRDL2 STAB1 RHPN2 TCTN3 TMC6 KIF1C SYTL2 WRNIP1 RMDN2 TARS3 LIPN RGS11 GOLGA3 MT-ND4L DENND1C WIPF3 LGALS7B SLC25A53 CCDC146 PLIN5 EXO1 FFAR4 PKP3 NUTF2 TNIP1 ANKRD6 MYH14 ADAMTS7 KCNAB3 NOX4 VPS13A PYROXD2 SUGCT YDJC IMP4 AIDA MR1 COL6A3 IL1RAP IL7R TERT CREBZF ADCYAP1R1 KRT5 SLC2A2 TANC1 IQUB SHF ANKRD1 TPCN2 METTL15 TKT TSPAN12 C8B RASAL3 FGG AMIGO2 MFHAS1 SLC4A3 CAND1 OCSTAMP THEM6 PIPOX SPP1 PGAP1 DUSP6 ENTPD2 UNC50 EMP2 CLEC1B ASCC3 CCDC88B ETAA1 KHNYN NDC80 MTNR1A SLC25A33 INSC COBL PARP10 BACH2 MAPT PALLD SUSD4 TAFA5 ADAM9 ESD EIF4E TSPAN8 DEPDC1B SOX9 GDF15 S100A11 WFDC2 TMEM176A USO1 PLPP3 QPCT SLC66A3 ECHS1 EGFR PIGT NDUFB4 C1QTNF12 MORF4L1 CYTL1 CHSY1 CLPX ABCC12 COL15A1 LIN7A TCEAL8 BZW2 SLCO1A2 AXIN1 SERPINA1 SLC71A2 CCDC24 P2RY4 MIA3 ZFP37 PRPF38A DRC8 IQCK TSTD1 CSE1L CYFIP1 PSTPIP2 APAF1 GRINA MTFR1 C3 TTK SLC25A42 ARMCX3 SCN8A RIMKLB TEX12 MTREX KRT20 CALD1 ESRP1 ZMAT1 HLF PLEKHG1 KDM4A MAGEE1 RNF13 ICMT GLUL TNFRSF19 CYP2A6 BAZ1A SELENBP1 NFKBIA TAT LAMA3 NREP IPO13 S1PR5 TANGO6 ELL2 DSP ZDHHC18 DPF1 KCNJ2 TLR4 SND1 MAP3K8 AFG2B LRRC8B ZNF513 CDC42SE1 GNE FA2H DPYSL3 CPOX SMIM22 CLEC4M CYP2F1 CHD7 GAS1 KLF15 PARP8 CLEC2D FLNC CRIP1 UBA1 GFM1 PTCH2 ISOC2 KCTD1 GGTLC1 SNRPF VASH1 UBE2Z LIMK1 FAM184A SFRP1 CSTB CXCL12 COL4A5 PIGP FAM78A SLC22A1 CPN1 MAD2L1 DPM1 NSUN6 TMEM62 MRPS33 CHD3 EFCAB3 SYPL1 KCNK13 HIPK3 NCEH1 RAP2A AURKB MYOM1 CD63 ISOC1 ST8SIA6 PTGS1 MRGPRE MEGF9 VEGFD CFH CASQ2 GALNS HDAC11 NDRG1 CCDC171 RNF128 TLE1 GRIN2B CLU ADAM33 CD276 GID4 EIF3B BAIAP3 TFG LGR6 BLVRB ITPR2 CBX5 UBE2E1 CUL9 METAP2 RAB5B NCAM1 TCF7 PRF1 BUB1 SNAP23 CA4 ST3GAL3 SNURF HYPK RTN4RL1 ACACA ATG16L2 AGTR1 SLC1A1 CHIC1 BDH1 RPH3AL RGS4 TIMM17A EXTL2 LZTFL1 SQOR FBP1 MINDY4 EHF SLC33A1 NELFE FGB PPP1R35 GFUS MCCC2 DDIT4L AHCY IFITM2 PLIN1 ARFGEF1 MACC1 DNPEP CTNNAL1 PIGX SLC25A30 NQO1 PRKG2 MT-ND2 FN1 RND2 SLC7A11 BHMT PIH1D2 CHI3L1 PLPP5 GLDN CCNE1 RETREG2 CST6 INTS6L GAPDH FLYWCH1 UHRF1 KLHL11 ABCD3 MRPL19 TBC1D8B KBTBD6 AXL CHCHD4 HEPH MESD IFIT2 CTPS2 NARS2 LYSMD3 SLC36A2 G6PD CLCC1 CSGALNACT2 PDE4A DYNLL1 MAGOHB TRIM54 NICN1 LBX2 INHBC XBP1 USPL1 PDCD2 RAB11FIP3 DARS1 CPXM1 ARHGAP10 FUBP3 AIM2 JCHAIN PABIR1 CES3 SBSN GADD45A PHOSPHO1 KHDRBS3 FCGR2A MTCH2 PDLIM1 FADS3 C9orf152 SEMA3D LRTM2 UGT1A6 TRIM14 CRTAP HNRNPH2 VLDLR HAO2 SULT1B1 PRPS1 CALR3 OMA1 PSME1 PRC1 PLEKHH1 UNC13B NLRP1 SHC2 ADAMTSL2 PLPPR2 ST6GAL1 SORT1 PDLIM3 GSTM1 METTL3 PTK7 ZC3H13 MMP9 SERPINB6 OASL TRAF3IP2 RBBP8 DIPK1A CYP7B1 ALDH1L2 NLE1 IQCB1 REP15 MRPL3 ENTPD5 MEP1B PPP1R14A PAK1 RARRES1 FAM221A MBL2 FAM124A LRGUK ARL6 FTH1 SUPV3L1 SLC30A1 LRATD2 HIC1 HOXD8 ZHX1 BICC1 CLCN5 APP RPL22L1 UBE2Q2 ZNF25 PLPP2 RETN PEX13 MUC13 TSPAN15 NANOS1 RRAGD SPOPL FGD2 OTUD6B PTK6 AMZ1 TMEM51 PAM ARL2BP ATG4C CORO6 TMSB10 SMIM33 UCK1 SQSTM1 ST13 RRAS C4BPA SPINT1 NCK1 HASPIN LMBRD1 GIPC2 CYB5D1 PDIA4 COPS8 GPBP1L1 CFD ZNF780A CEP128 CYB5R2 GPR176 IL10RB SLC25A21 PBK ITM2C PORCN TGM1 TLR2 IGFBP1 COX20 MLKL LIPG PCDHB14 CROT XPNPEP3 STX3 ZNF395 XRN2 TOGARAM2 MMRN1 MCM10 SPTBN4 ZFHX4 MYH11 NVL BMP1 CBR3 CDKL3 FLACC1 SPRR2B ANAPC15 MAT1A TES TNRC6A TSPAN17 DMBT1 ZFP90 TRPV2 BTNL2 BEX4 PHLDA2 GRSF1 HADHB PDSS2 ST14 ZNF174 ESPN CSTPP1 GUCA2A MPZ COLQ IPO7 CFI SAT1 NUDCD2 GINM1 FOXC2 WNT4 MID1IP1 INPP5J ACAD11 MCAT ANGPTL1 ST6GALNAC6 CEP295 MTBP DDX18 SLC17A8 PPFIA4 SLC13A3 RAB27A PCP4 SERPINA3 APIP TARS1 GPR12 DLX4 GSTT2B MAOB CDC5L MIGA1 BEND5 P2RY13 KCNV2 ORMDL1 PCLO CD7 ACOT6 F13B TAL1 BAG4 ZNF518A NALF2 CYSTM1 GML FBXO36 TCF21 AMDHD2 BBS2 MYOC FOXO4 APRT PPP1R2 TCEANC2 NOL11 RHOT2 CFAP69 ROM1 AKR1A1 TST FTL BCOR ADAMTS16 ABLIM3 LARP1B GIP ARFGAP2 ARL5A SLC25A19 AGGF1 MRC2 EIF4G3 NUP42 AGPAT1 PTP4A3 COX6C CYP1A1 APOC3 EIF5B GSTM4 CCDC90B DDX10 GNL2 VSIG10 RAB5A H1-2 DTX3 CATSPER2 DCAF10 CHRDL1 SLC9A6 PLEKHB2 UGP2 GSTM3 SERPINF1 ATP10D C7orf25 IRS2 FBXW12 HDAC4 ADGRA3 DUSP14 CRP FBXL16 MATK LAMB3 FERMT2 FH TK1 CX3CL1 CPN2 UGT2A3 GOT1 LACTB PREX2 GALNT2 ITGA9 PEDS1 TUBB4B HPGD CAMK2N2 MARCHF6 KBTBD4 ZFP69 GDPD5 PLA2G7 CRYGN CA14 DLGAP4 SLC16A10 ARHGAP27 CAMK1D AMIGO1 ABCA3 MT-CO1 PHYHIP PDIA6 HEATR1 CLN6 CFTR CES2 MAST4 NTS SESTD1 TBC1D24 ZNF691 ABTB2 PTPRG LIG1 S1PR1 EPS8L3 NOL3 TTC12 MT-CYB TXNDC9 EPAS1 CSF1 UBL4A PM20D2 KIF4A COL4A3 MAP2K5 HAPLN4 TASP1 FHAD1 TFAM AGTPBP1 GGTA1 XPO4 MRPL23 MOGAT2 SSH1 C7orf57 CDADC1 DNAJC12 ZNF358 SH3BGRL3 TXN YES1 PRR16 SNRPB PJA1 RAP1A ABCD2 TRIM16 STEAP4 NPDC1 SMIM35 C19orf33 ABR SEPHS2 ZAP70 UBE2O PGAP3 NTN1 SLC49A4 NCAPG2 SMAGP PRND RPAP3 SULT1A4 GKAP1 ERCC3 NR4A2 NXPE2 SPCS2 GTF2E2 ZFP57 CCDC85C ARHGAP5 KRT17 PTPN22 TSKU APOBR AHRR FBXL12 SLC28A1 CENPT GPBP1 SLC67A1 APELA TBC1D23 NUPR1 PDP1 LMAN2L PHRF1 CNTN6 CAMKK1 PCCB TBCEL-TECTA EIF4G2 EPHX1 TARBP2 SLC25A35 IMPACT GASK1A PYCARD RNASE1 SLC5A3 HAUS7 ABCC2 PDCD10 HACD2 CD83 DEFB1 LIME1 NYX UGGT1 CDA ANXA9 BDNF NOSTRIN USP20 HLA-E COL7A1 FERMT1 HOOK1 GNL3 POLRMT MEAK7 ANXA3 LMTK1 EFNB2 SEC61A1 LAMC2 KBTBD11 C1orf162 UBE3A NNAT FBXO7 GSTA1 CDC6 EBF1 OST4 ALS2 NGRN GSTK1 RGS2 STARD4 PPFIBP2 ERICH1 ZFP30 ABHD2 SOX4 SPHK1 PLBD2 TUBGCP4 LHFPL6 ECI2 BOLA2B SEL1L NUDT15 CASP1 CLCF1 TTC27 SDCCAG8 PANX1 ZNF721 MCCC1 DYNLT1 EBAG9 ING3 CMPK2 ITIH3 SLC25A16 PMEPA1 GJB2 TDO2 SCN5A RPF2 KY RPL38 POLD4 HSD3B2 PYGO1 ESCO2 PTER PLK2 SFI1 ANXA11 SEPTIN10 FEV CXCL10 ABCB1 LPCAT2 STXBP2 COPB1 LIF SYAP1 STARD9 RRM2 ELOVL7 APEX2 ODAD1 SELPLG S100A10 CEP131 STAG1 GPRIN3 B4GALT5 DNAJC19 GDPD1 OAF PPM1M RFC5 ZNF519 NAGS GAS7 SLC25A37 PTPRD SCD DDI2 PSMG4 PNP WASF1 MIOX GDF10 NUP188 NDUFB8 FMN1 NCALD CALHM5 CYBB HSPA2 DNTT UGDH URAD PLEKHA3 RASSF4 CACNA2D1 PRXL2A TRPV4 CFHR2 SLC13A4 GLTP COG5 RAD51 ZNF354B SPIRE2 MORC3 CYP4F12 SKP2 TMEM147 FGD1 STXBP1 TM4SF5 STIL FBXO40 WFDC3 PTPN4 KYNU RCL1 ITGA3 SLC25A13 TNFRSF11B TENT5B HCLS1 DPYD OVCA2 SLC39A4 ELOVL3 OLFML3 SAP25 PRKCSH RAPGEFL1 AFM ERLEC1 PPM1A TMOD2 TOP2A PRSS8 FZD8 CTSW NEBL LRRC51 ID2 MFGE8 AJAP1 POLR1F C19orf38 UPF3A RPIA SSU72 SYT3 DNAJA1 LRP8 RAMACL KCNQ1 GUCA1B LPAR2 GSTP1 RBBP9 CHMP5 GLOD5 SUCNR1 CUL2 SLC51B RECQL5 IRF8 NDFIP1 CGREF1 WWC1 CCDC69 TGS1 SLC19A2 FAM20B JPT1 HSPBAP1 GPR155 CERK NEK4 RPL21 LYRM7 PNPLA8 AOX1 IL36G SCUBE3 CLEC9A TPPP OCLN ATP11C NUCLEOLIN RETREG3 TRHDE ATOX1 LDHA CLTC HTRA2 CADPS2 SERPINB1 TCP11L2 MEIG1 JRKL GFOD1 GOLPH3 CPT1A CPEB1 SLC39A7 SLC4A9 CDC37 STPG1 HK2 GREM1 HTATIP2 FAM20C HERPUD2 ABCC4 GABRE PREP ABCG2 F8 GNAT2 ZNF667 APLNR EIF4EBP2 SELENOP OGN AMN CRKL SCARA3 FOXP1 MVB12B DHTKD1 MYL9 FBXO5 TNNT2 KLF9 MAP3K15 SLC44A3 CCDC14 MT-ND1 HNRNPA3 PSMB9 RTCB MSANTD1 GPX1 EVA1A PHF21B ACSM5 PRPF3 ADRM1 ABCB7 MSRB1 MAPRE3 FYRD1 RBP4 TMED3 VPS35 XKR9 MYO9A H3C2 PDZK1IP1 PSME2 CX3CR1 SDF2L1 HMGCS2 PLCL2 PIR FLVCR2 AGMAT AADAC DERL3 DIXDC1 CETN3 OR5M9 BCL2L2 AK5 PET100 RLF POT1 RPN1 PAQR3 SLC10A2 AGT SLC22A9 SYT1 CYP39A1 GPX3 SUOX GRM8 ORM2 ALG3 RASSF10 TMEM33 DYSF CORIN EIF4EBP3 PITPNM1 PEX14 PLCXD2 TINAG PIP4K2A FOXA2 ENTREP2 PLA2G2E GNPNAT1 YARS2 RRAGA PPP4R4 FOXN3 TIFAB SCGB1C2 C19orf67 PAIP2B CYP2D6 NNT SACK1F CCDC127 ZNF583 SAR1B AAR2 CRYBG3 PDZK1 ACSL3 PHKB CEBPE DMRTA1 SLC18A1 TM7SF2 MYOT MT-ATP6 KCNN1 SFTPA2 STXBP4 LAMP2 SLC35D1 SAMD9L LIFR CYP2E1 OLIG1 STIP1 KYAT1 DOCK11 CNN1 FXYD3 FNDC5 CAPRIN1 LAD1 NDUFAF5 SSRP1 MNAT1 CXCL16 AKIP1 SLC26A6 STK10 IFNGR2 SERPINA11 ELMO1 SERPINB9 VTCN1 PARP4 SUCLA2 POC1B-GALNT4 RNFT2 SLIRP CALM2 TMED10 SEC22C RNF186 SLCO1B3-SLCO1B7 VCL PRKAA1 DCAF6 NUP37 GSDMA RPL12 C1D MRPS35 RBM45 GOLGB1 INHBE PACC1 PDPR SH2D4A SPINK5 FGA CIAPIN1 FASTKD5 MYO5C CACNA1C ADIPOQ ROBO4 PDCD6 ATP5MK FADS2 TROAP CBS ACTB CHAC2 SREK1IP1 NR2F2 SCN2A AFG2A PDGFB B4GALT6 SLC16A2 PF4 TLR7 CXCR4 BCAR3 PGAP2 KBTBD12 COMTD1 ECHDC1 PLG CACHD1 CES1 HYAL1 HNRNPA2B1 TARS2 NGLY1 HDDC2 CDH1 SLC10A1 TUBA8 GFRA1 PRMT2IP EIF4E3 CYP1A2 OR5M11 COL24A1 ATF5 HHIP HAVCR2 ARHGEF37 KRT76 MVP STX1B CDH2 CLN3 FDXR SERP1 CUL3 RPS2 RILPL2 CBR1 MARK4 ENPEP EEF2 XCL2 AQP4 EMC10 EFHC1 CLEC3B ANKRD33B ARHGAP22 OAZ1 ITM2A ZNF700 STAG3 CPS1 AOC2 CLDN4 TALDO1 CITED2 CALM3 PAQR7 USP9X PFKFB4 PVR KCNC3 MISP LSP1 EXOSC8 TWIST2 HMGN5 CYP4F2 TVP23C-CDRT4 CACNA1A BMF RPL7 MSH2 ATP1A2 IVD CTSH SBK2 ACADS ITIH5 SPOP PDCD5 HES7 SPATC1 KLHL2 NEDD9 MX1 NRXN1 HMGCL SPNS3 NEURL3 SPTLC2 TMEM176B PBX4 ARHGEF5 VPS8 GRHPR C8orf58 SPSB4 OBSCN TINF2 TOR1B KIAA1549 WDR76 SERPINA7 UBE3D PPAT BNIP3L EPHA4 MTF2 DPH1 STRBP CARD10 GMPPB TXNRD1 ADGB IRX1 UBD ADGRF1 CDCP1 COMMD8 C18orf54 ADNP PTGES2 MAS1 MXRA8 DPPA2 IDS CYP4F3 RIDA CTSF SFN CASTOR2 CAP2 PPM1B EIF3A AJUBA CRLS1 ACAA2 BRSK1 AQP8 CCL20 LPCAT1 MPP4 LRRC42 AFF4 TSEN34 OPN3 PCOLCE RAD51C YIPF4 C6orf136 C4A PRLR RASD1 KLF12 TRIM47 NEB TRIM27 TREM2 COX17 SERPIND1 DPAGT1 HSD17B7 ARMCX6 CFAP74 SLC39A10 ALDOA ZC2HC1A HOMER2 SPA17 TTC39B CCL5 GSR PPP2CB RIMS4 ABCA8 MAP4 MAST2 CD302 PRR11 PCP4L1 AHNAK2 CD74 CYP4F8 CCL21 KLRB1 NIPSNAP3A IFNLR1 KCNA2 SLC27A2 ADM CA8 LY6D CAPN11 GPER1 H2AZ1 C11orf86 SHMT1 RASL10B SLC10A7 OSBPL8 SH3PXD2B NIBAN2 DHDH DDX19A MAFK ATG101 STYK1 SMPDL3B CCNO ACOT11 ACSS1 RNASE4 GZMB IK ZBTB7B SEMA3B C1QTNF5 MNMIP1 RCCD1 EDNRB PCDH1 F8A3 ALDH3A2 PPM1L ARHGAP24 MMP27 RRP1B SARM1 UGT1A4 F2RL1 UMAD1 EPHB2 IGFALS XRCC4 CDKN2B HDHD2 RAB8A GSS LIPC SDR9C7 FZD7 CPB2 AMACR MPLKIP NIPAL2 FICD ASPN ACTG2 AFMID AMD1 ADAM22 ZFP28 CASP12 AQP9 WDR83 NFATC3 TUBB2B ZNF704 RECQL SH3BP4
